Source: Rummagene, which extracts columns of genes from supplementary tables. Genes are given as human symbols even where the study used another organism, and not in the table's order.

Genes (6): ALDH5A1, HIF3A, NEUROD2, PDCD4, PTEN, TIMP3
Column: 12951_2025_3529_MOESM1_ESM.docx-3-Target_Gene

Paper: PMC12225093
